Paper: PMC7659538
Source: Rummagene, which extracts columns of genes from supplementary tables. Genes are given as human symbols even where the study used another organism, and not in the table's order.

Column: mmc2.xlsx-Table_S2A-GENESymbol
Caption: MS versus non-MS classification task, ADAboost-FT generated a predictive model based on 139 probes (**Table S2**)  Table S2. Predictive Signatures for Each MS Classifier, Related to Figures 4 and 5(A) MS versus non-MS classifier. (B) CIS versus All classifier. (C) (PP+SP)MS versus RR-MS classifier. (D) PP-MS versus RR-MS classifier. (E) SP-MS versus RR-MS classifier
Genes (136): ABCC5 RNASEL RBM14 SUGCT CBARP VPS33A VPS13A FMO2 CTBP2 C1QB SYNM TMEM127 SPSB2 LDAH SLC22A16 NUAK2 DERL3 CIPC PTPRA EIF5 KDM4B JAM3 KIAA1958 SETD9 RAD1 USP37 PPIL2 EI24 PAK6 RAB34 ACOT7 CD1E CAPN2 GCH1 TCF20 COL5A1 SFXN4 ACAT1 DNAL1 RAPSN C3AR1 RUFY2 VAMP3 PLCXD1 UPB1 MTMR10 ID3 IFT122 RBBP4 TBC1D31 SLC1A4 TDRD9 SEPTIN4 PXMP4 PLPP7 SPAG16 CLTCL1 DCLRE1B GRK5 AHI1 CLHC1 RSAD2 MTA3 CPT1A PTPRE MTIF3 TSPAN5 CUL7 LYPD2 ZNHIT3 ROCK2 ATP1A3 TFG YKT6 MRPL16 STX2 AIFM3 DENND4A HLA-DRB5 INO80 GPRASP2 FGD4 ARMCX1 B9D2 ZNF154 TCF4 ZNF432 TSPAN17 BAG1 PACSIN1 ABTB3 SRCAP PPFIBP2 TRAPPC3 TMSB10 DHRS12 GCSAML DNAAF11 VPS16 CCNT1 SCD VSIG2 DGAT2 TMEM97 EIF4E3 GSTA4 NEK6 TNK2 RNF112 PNPLA4 UBTD2 MYOZ1 PDPR LDB2 ZNF239 IL2RA AEBP2 ARL5A SLC29A1 OR4C13 DENND1A CDV3 XXYLT1 FAM167A NACC1 DAPK1 SPRY1 EPHX2 INSM1 ATG9A NOL11 PYM1 KLHL28 EIF3F CCL2 ING4

Column: mmc2.xlsx-Table_S2B-GENESymbol
Genes (207): SNX20 PPHLN1 ICA1L RABEP1 WDR4 CDYL ACP4 NAPA PSME3 PKNOX1 ANKRD53 KCND1 CLDN12 YPEL5 NEURL2 INVS HLA-A CHCHD7 PCDHAC2 MTM1 KLF10 OXT SMARCD1 PYROXD1 TSPYL5 ABCC3 PLEKHG2 PHTF1 MRPS12 GATAD2A CAVIN1 NEFL ARL11 HEXIM2 CHMP2A FASLG GPR155 SACK1F IFIT5 MYO7A ME3 TBX6 ANKDD1A MMUT LDB1 RIPK4 ARHGEF10L OGFOD1 CBS PUS1 G3BP2 TK2 QRSL1 CLTC PRKAR1B LDAF1 HLA-E TRPC1 SYNCRIP PPP6C AMOT WDHD1 DTX1 HEATR9 DOCK7 TCEAL4 NMUR1 CDC42EP1 EPB41L5 TNS1 TP53I3 NINL TBX19 EID3 PPARD INO80 TRAF1 SLC25A26 PHLDB1 SEPTIN5 GALNT11 PRR16 CFH UBQLN1 CNTNAP5 TMC4 POFUT4 NAPSA OR56B1 PIP4K2C RAD51AP1 HLX MYLK4 PIGX DNAJC1 ABHD1 RGS17 EMP1 MAPK14 P3H2 WASHC2C ZNF768 GTF2F1 ZNF776 LZTS2 MUC20 IFI27L1 TIPIN PRPF4 CDADC1 POLE2 BDP1 MXD4 NRROS EIF5B TBC1D4 MGLL ESRRA C3orf18 OGFOD2 KLF9 METTL21A IGFBP4 PIP4K2B DYNLRB1 SIRPG UNC119 SOD1 ASB16 ROGDI UNG ZFP90 OSBP2 ZNF764 CDIN1 AMY1C POFUT2 UGCG MTR CCL2 TMCO4 ADORA3 RPL39 PTPRK HCN3 SPDYE8 LIMS2 LUC7L2 COX6C CLCF1 RNF112 NF2 NPEPPS TGM1 DNAI2 HDGFL2 AQP1 GOLGA7B TP53I13 C6orf163 PDE9A CR2 EPB41L4B DDX20 FAM117B TNFRSF4 PAPOLG ASH1L IRF7 CHN1 FASN HPCAL4 CALHM2 EXT2 POLR1C MTIF2 PALS1 LYRM4 FIGNL1 METTL5 SCRN2 ING5 SPATA6 LENG1 CEP250 TCF23 EHMT2 C15orf40 NUDT2 VRK3 RIN1 TBC1D10A NR2C2 ZNF254 TNFSF12-TNFSF13 FKBP14 FOXH1 SLC5A3 GSTA4 GRK5 SARNP SEMA4B TPK1 KYAT3 ADM2 ATP1B1 MOSPD3

Column: mmc2.xlsx-Table_S2C-GENESymbol
Genes (212): VASH1 EPN2 SERINC4 FBLN2 SLC35D3 CNOT1 IRF4 TUBB SLCO1B1 DNAJB14 HDAC8 ENSA CCL3L1 DARS1 PLOD2 CD36 BCAT1 DCLRE1B CXCR6 RMDN1 PPIE DPEP3 IMMP1L MIEN1 SCGB3A1 PRMT2 LIN7C HACD1 CD8B LARGE1 CEACAM21 TDRKH CDIP1 UBQLNL TSPAN18 TGFBR2 APH1A BTG3 VSIG4 BRI3BP MTAP PITPNC1 CXCL17 GPS1 SMAD3 HPS1 MSI2 ZNF230 KAT5 CNTNAP1 NUP98 PI16 ZCRB1 NAP1L2 AASS MLST8 FASTKD4 STAT1 TCF20 SAMD1 NOC4L LYPD2 LAMC1 BCOR PCP2 ACTA2 LYSMD4 RPS29 SLC38A5 TRIM2 TRPM4 BBS7 NSMAF CMIP DYNC1LI1 B9D2 ZBP1 ACTR3B COG5 TNFSF8 ZNF688 ZXDA CD248 PIH1D1 SYTL2 ZNF32 NOP53 MMACHC GSTP1 CEP135 CCL4L2 S100PBP DRC4 NDUFAF5 TBC1D19 SP140 NDUFB1 COQ7 RNF19A TDRD3 EVPL CSE1L MPP7 IGSF8 EIF4A3 ACVR1B GSTA4 PLEKHA4 NRCAM NSG1 GPHN SLC26A2 ADA TFPI MEAF6 LMNA RUSC1 PHC1 DIP2C FBXO11 GPR65 SELENOS KIR2DS5 CFAP57 RASA2 MRPS27 CACHD1 KMO SPINT2 CENPO ANGEL1 CYP4F12 ATF6 TCEAL4 GCC2 SUCNR1 ATG9B LAMP5 CLEC17A H1-3 TAOK2 DHDDS GAS6 SUPT20H HOXC6 TRAP1 SLC16A6 MKRN1 TCEAL2 MEOX1 ZNF764 NR2F2 LIN52 MMP28 STOX1 ALKBH8 ELMO1 SFI1 SLC5A6 KLF2 JADE1 CDK5RAP2 DCTN3 PEX39 HLA-DRB1 TOM1L2 KLF3 RNF121 SPRY1 CXCL8 TIMM10B EEF1AKMT2 NME1-NME2 NEFH VMO1 ST8SIA1 ST6GALNAC2 EFCAB14 EIF3I AGO2 ARL6IP4 TPD52 FLACC1 MLH3 MCOLN2 MDP1 VPS33A CLEC11A SP110 NOP58 DIDO1 MINDY2 NME8 TP53TG3D FXYD2 PRC1 RFC1 MTO1 RNASE4 SLC7A9 TBCK EZH1 TSGA10 RAB9B ZSCAN29 FAM178B DIAPH2 RNLS TLR6 ADCY10 TYW1 LAMC3

Column: mmc2.xlsx-Table_S2D-GENESymbol
Genes (258): PPIL2 NPR1 LIN7C ABCB4 ACOT4 FAAH2 BNIP1 PIP5K1A TYMP ARHGAP12 TMEM62 EXTL2 C1RL CMIP KIR3DL1 NFS1 SLC27A5 USF2 CLIP1 BRI3BP DEDD2 RRAGD NDST1 KLF15 LRP11 EXD3 CAMSAP1 CFDP1 BHLHE40 ARSD CD248 TRIM14 SPRY1 TMC4 PRR5 TXN2 MACO1 RAF1 PSMA1 PSEN2 MED22 PAWR HEATR6 PJA2 HOXB2 PDK2 CENPO HEXA DEFA1B CD160 DET1 THAP7 PPIE TGM2 STAT1 ELMO1 N4BP2 GJC2 ARL4A LIN52 TGFA CHCHD4 CXCR6 ZNF230 AP4M1 GSDMB CD84 ULK3 TUBG2 INVS FLACC1 LAMA5 L1TD1 VASH1 ABLIM1 EIF3I TPR FOXP1 CAVIN3 RIOK3 FBXW8 NUDT15 MGLL ELANE SIX5 OGFOD1 PCP2 TSHZ2 LDB2 COPB1 WNT10A ORC4 KCNH3 TCFL5 SPAG9 ALKBH8 ABI1 RNMT ABCC5 ATP23 ZBTB4 THRA CDADC1 PPFIBP2 MTIF2 SLC23A1 SNAPC5 ARID5A PLEKHB2 HLTF CD36 CRTAM CDKN3 CYP4F12 SP140 TMEM51 TMOD3 UCHL3 TFPI PGBD1 KLHDC4 RPS6KA2 PANX1 C15orf40 TRIM41 IGFBP6 PTPRK MMS22L RNGTT CCL3L1 SNX16 FXYD2 DHDDS MAMLD1 H2BC5 TSPYL5 POLR1C NEDD4L CMTM8 PHC3 SH3BP4 NR2F2 TXNL4A NUCLEOLIN RBMX2 ARRB2 MEOX1 CLPX EVI5L TEAD2 GPR155 CDKN2AIP SYT17 MAPDA TCF20 FZR1 APOC1 MCM7 IGSF8 CEACAM6 TRIM7 LYPD2 PLOD2 FLYWCH1 UBR2 PDHX PRC1 IRAK4 CYP2E1 NTSR1 NEFH TBC1D32 RORC DYDC2 LARGE1 SPATS2 MED11 PIH1D1 GLUL DOP1A ASB8 LRRFIP2 GCNT2 SYN2 MTG2 BTRC NEK3 FGF23 TRMT2A KIR2DL1 PDCD2 RIMS4 EVA1B MRPS5 CD101 S100PBP ELOVL4 FMNL3 SGCE GPR65 SEMA4G AKAP8 ST8SIA1 VMO1 PLAC8 IRF4 ACVR1B NAP1L3 ECHDC1 PHC1 PHF2 CEP162 SPAG16 PAK6 SLC22A5 USP48 LMNA HELZ RPS27A GGT7 ST6GALNAC4 TBX22 H1-3 AKR1C3 ALG14 ATP6V0D2 CRELD1 C18orf54 METTL9 LRIG1 ARHGEF12 KCNMB3 TMEM106C C6orf120 AMIGO1 AGAP2 SIRT5 DCP1A CD8B RABGGTB CBR1 GALT COLGALT2 CHAF1B SUGCT NEUROG3 NOC4L CBS SUPT20H GUCA2A KLHL2 RWDD1 TM2D3 RPL9 TENT5C DTX1 SCAMP5 SOAT1

Column: mmc2.xlsx-Table_S2E-GENESymbol
Genes (196): FANCD2 EZH1 THTPA TMEM168 FBLN2 IFT56 POLR2L USP6 MMP28 ST8SIA1 PHF1 TMEM45B SP110 CTDSP1 NEFH CMTM4 BBS7 MUC20 SEC31A TAF8 MYL6B GSTA4 TCEAL2 PHC2 ATL1 RSPH9 LCOR RASA2 MTCH2 IQCC IL3RA TMEM18 NBR1 HEXIM2 ALKBH8 MTHFSD MPPE1 UBA7 ATP5MC1 MMAA CACHD1 VSIG4 SLCO3A1 PHF11 FCGR3A DHFR SELENOS CKB CLIP1 DEDD PYGB PLEKHA4 SLC44A2 NT5C3B PLA2G4C GATD3 APOO MEIS1 PSMA7 CDC42BPB SH3BP4 NPFF SLC35D3 DRC4 LAMC3 TRIM38 RNF8 SYF2 SLC1A5 PAFAH1B2 RNF121 IRAK2 C8G FBXO7 QDPR AHCYL2 MIEN1 MAPDA TBC1D7 CIP2A STAT1 STRN ATRIP HEATR3 H3-3A SLA TMEM184B SMAP2 KREMEN1 MTMR12 PAPSS1 GPS1 NRIP3 TFPI NCAPD2 DERL3 RFC5 HAGHL INPP5F TIMM10B CWC15 AGFG1 SERPINB9 ACAD9 ANKRD17 PCBD2 AGO2 GPA33 DPM2 IFIT5 MOB3C SMAD5 PRR5 GP9 TBX21 SSH1 RNF19A ABAT YWHAE ITFG2 CHCHD10 IL16 SLC23A1 GRB10 C12orf76 PRMT2 PPFIBP1 FBXO38 DHX38 PRXL2C SMYD5 NSG1 RHOH MLH3 MAP4 ANKRD26 TAP2 ARRDC4 AKAP10 TASL RNF13 CEP350 VPS13A PITPNC1 ROPN1L PDLIM5 UCP3 CAST ALS2 TCEAL3 RALGAPB ARL11 CCDC43 GP6 S100PBP TBCK FGF23 ZCRB1 HSPA14 TXK HACD3 AGO3 NDUFA7 CRTC1 ANKS3 IRF1 RAD1 NME8 ACO2 KLF3 ARMC6 FBXO2 LIAT1 CENPO LIN7C PTRH2 OMG ZIK1 ZBP1 PAK2 PPFIA1 PLPP7 HDAC8 FBXO43 NOG ZNF442 NUP98 PSMD11 REV1 EVI2A CORO2A IL21R CDC42SE1 LCP1 TSPAN18 RALGPS2
